Gene lists read by software from the paper's tables and supplementary files (Rummagene). Names were converted to human gene symbols, whatever the organism studied; row order is not kept.

Genes (5): HMGCR, IFIH1, MORC3, TRIM24, UCN2
Column: ACR2-6-690.nxml-Table_3-Myositis_subtype

Genes (1297): AASS, ABCA8, ABCC3, ABCG1, ABCG4, ABI1, ABR, ACADVL, ACAP1, ACD, ACIN1, ACLY, ACTB, ACTN2, ACYP2, ADAM8, ADAMTSL1, ADAP1, ADCY7, ADD1, ADD3, ADGRE5, ADGRV1, ADH1B, ADTRP, AGFG1, AIFM1, AK3, AKAP13, AKNA, AKT1S1, ALDH3A2, ALG8, ALOX15, ALPG, AMACR, AMDHD2, AMFR, AMOT, ANAPC15, ANG, ANK3, ANKDD1A, ANKMY2, ANKRD11, ANKZF1, ANO9, ANP32E, ANTXR2, ANXA8, AP1M1, AP2A2, APOA4, APOBEC3D, APOC2, APOL1, APOL3, APOO, APP, AQP1, AQP5, ARAP1, ARF3, ARFRP1, ARHGAP17, ARHGAP35, ARHGDIA, ARHGDIB, ARHGEF1, ARHGEF2, ARID5B, ARIH2, ARL13B, ARL16, ARL6IP4, ARMC10, ARPC1B, ARRDC1, ASAP2, ASNS, ASXL2, ATF3, ATG5, ATOSA, ATP2A3, ATP2B4, ATP5ME, ATP5MJ, ATPAF2, ATRNL1, ATXN10, ATXN2L, ATXN3, AZGP1, AZIN1, B3GAT3, B4GALT4, BAG6, BAZ2A, BBS2, BCAT1, BCL11B, BCL2L13, BDH1, BIN1, BIVM, BLK, BPTF, BRF1, BSCL2, BTN3A1, C19orf47, C19orf53, C1QTNF8, C1S, C1orf21, C2CD2, C4B, C4BPB, C5, C5AR1, C7orf25, CA3, CACNA1I, CADPS, CALCA, CALD1, CALHM2, CALM1, CALM2, CAMK1G, CAMK2D, CAMTA2, CAPG, CAPN12, CAPNS1, CARD16, CARD8, CASP1, CASP2, CASP4, CASP7, CAST, CAVIN3, CBL, CBS, CBX1, CBX5, CBY1, CCDC126, CCDC14, CCDC141, CCDC163, CCDC186, CCDC39, CCDC82, CCDC88A, CCDC88C, CCL28, CCNL1, CCR3, CCR5, CCT3, CCT8, CCZ1, CD164, CD1B, CD1E, CD3E, CD40, CD46, CD6, CD63, CD7, CD79B, CD82, CD83, CD84, CD9, CDC42EP1, CDC42EP4, CDC50A, CDCA2, CDHR5, CDIP1, CDK10, CDK11B, CDK13, CDK4, CDK5RAP1, CEACAM21, CEACAM8, CELF1, CENPA, CENPF, CENPK, CENPS, CENPW, CEP57L1, CEP63, CERS2, CFAP36, CFH, CHEK1, CHEK2, CHI3L2, CHIC1, CHIT1, CHMP1B, CHMP3, CIROZ, CITED2, CKB, CKMT2, CLASP2, CLCN2, CLDN6, CLEC18C, CLIP4, CLNK, CMBL, CNBP, CNIH2, CNOT6L, CNTRL, CNTROB, COL12A1, COL18A1, COL21A1, COL6A3, COL7A1, COPZ1, COQ8B, CORO1A, CORO6, COX18, COX6B2, COX7A2, CPNE6, CPSF6, CRTC1, CRYAB, CRYBB3, CRYBG2, CSDE1, CSF2RA, CSNK1G2, CSNK2A1, CSNK2B, CSRP1, CTNNA1, CTNND1, CTSB, CTSC, CTSH, CTSZ, CWF19L1, CXCL12, CXCL13, CXCL3, CYB5R1, CYB5R3, CYBB, CYFIP2, CYLD, CYP21A2, CYP26B1, CYP3A5, CYP4F11, CYP4V2, CYRIA, CYRIB, D2HGDH, DAD1, DAG1, DAP3, DAXX, DCAF6, DCAF8, DCTN2, DDIT3, DDX19B, DDX23, DDX5, DDX60, DECR1, DEF6, DENND2B, DENND2D, DGCR6, DGKZ, DHFR2, DHRS2, DHRS4L2, DIAPH1, DICER1, DIMT1, DKK3, DLAT, DLGAP3, DLGAP4, DMD, DMTF1, DNAH5, DNAJB11, DNAJB2, DNAJC2, DNHD1, DOK6, DPH1, DPY30, DPYSL4, DRC3, DTNA, DTX2, DUOXA1, DUSP18, DUT, DYNC1I2, DYNC2H1, DYRK1B, E2F5, E2F8, EAPP, EBF1, ECM2, ECRG4, EFEMP1, EFEMP2, EFHC1, EGF, EGR4, EHBP1, EHBP1L1, EHMT1, EIF2AK4, EIF3E, EIF4G1, ELAC2, ELMO1, ELP3, EMB, EMC10, EMID1, EML4, ENOX2, ENTR1, EOMES, EP400, ERBIN, ERCC3, EREG, ERF, ERI3, ERLEC1, ERMAP, ERMARD, ERO1A, ESPN, ETF1, ETS2, ETV7, EVI2B, EZH2, FAABTP, FADS2, FAHD1, FAHD2B, FAIM2, FAM110C, FAM131C, FAM13A, FAM149A, FAM151A, FAM174A, FAM193B, FAM219A, FAM43B, FAM86B2, FAM91A1, FANCD2, FAU, FBF1, FBXL16, FBXO9, FCGR2B, FCGR3B, FCHSD1, FCRL5, FDPS, FDX2, FECH, FGD3, FGD5, FGF9, FGFR1, FGFR4, FHIP1B, FHL1, FIS1, FLII, FLNA, FN1, FNDC10, FNTA, FREM1, FRMD4B, FSTL1, FXYD6, G6PC3, GABBR1, GABRE, GADD45A, GADD45B, GALNT1, GAPVD1, GARS1, GATA2, GATA5, GATAD1, GATB, GATD3, GBA1, GCC2, GCGR, GDAP1, GDNF, GDPD5, GFRA2, GGCX, GGPS1, GIGYF2, GLCE, GLMP, GLT8D1, GLYAT, GMDS, GNAS, GNG2, GNLY, GNPDA1, GOLGA7, GOLGA8A, GOLGA8H, GOLIM4, GPATCH11, GPC1, GPC3, GPCPD1, GPN3, GPS2, GPX4, GRIN3B, GRK2, GSDMD, GSK3B, GSPT1, GTF2H1, GTF2I, GTF3C5, GUCY1A1, GUK1, GVQW3, H2BC18, H3-3A, H3Y1, HADHB, HAPLN4, HAUS4, HBA1, HBA2, HCAR1, HCAR2, HDAC10, HDAC2, HDAC7, HDAC8, HDLBP, HEBP2, HECTD2, HERPUD1, HGS, HIF1A, HIPK3, HLA-B, HLA-DOA, HLA-DPA1, HLA-DQA1, HLA-E, HMG20B, HMGCLL1, HMX3, HNRNPA2B1, HNRNPA3, HNRNPC, HNRNPD, HNRNPDL, HNRNPLL, HOXA9, HOXB7, HOXC9, HPS1, HPSE2, HRAS, HSFX3, HSP90B1, HSPA8, HTRA2, HTRA4, ICAM3, ICOS, IDH3A, IDH3G, IFIH1, IFITM1, IFITM5, IFNAR2, IFNB1, IFRD2, IFT25, IGFBP2, IGFBP6, IGLON5, IGSF10, IKZF1, IL10RA, IL11, IL12RB2, IL15, IL15RA, IL16, IL1RN, IL27, IL2RB, IL2RG, IL4I1, IL6, ILK, ILKAP, IMPA2, INO80E, INPP1, INPP5D, INSR, INSYN2A, INTS3, IPO4, IQGAP1, IQGAP2, IRF1, IRF5, IRF9, ISCU, ISLR, ISY1, ITFG1, ITGAL, ITGAX, ITGB7, ITIH4, ITK, ITM2A, ITM2B, ITPR1, ITSN2, JAKMIP1, JOSD2, JPH3, JUP, KANK2, KANSL2, KANSL3, KARS1, KATNA1, KCNAB1, KCNJ4, KCNQ2, KCNT2, KDELR2, KDM1A, KEAP1, KHSRP, KIAA0319L, KIAA0930, KIDINS220, KIF25, KIF2A, KIF3A, KIF6, KLHL41, KLK13, KLRC4, KMT2B, KRIT1, KRT25, KYAT3, L3HYPDH, LAIR1, LAMB2, LARP4B, LCK, LCNL1, LENG8, LEPROTL1, LGALS2, LGALS9C, LIG1, LILRA4, LIMS2, LIMS4, LMBR1, LMNA, LPIN2, LRCH1, LRCOL1, LRRC27, LRRC37B, LRRFIP1, LSM12, LSM2, LST1, LTAP1, LUC7L, LUC7L3, MACF1, MADCAM1, MAFF, MAN1A2, MAN1B1, MAN2A2, MAN2C1, MANEA, MANEAL, MAOB, MAP2K2, MAP2K3, MAP2K6, MAP4K1, MAPKAP1, MARF1, MARK3, MATCAP1, MATN2, MAX, MBD1, MBD5, MBTPS1, MCF2L, MDFI, MED17, MEGF6, MEI1, MEN1, METTL1, METTL21A, MFGE8, MFN2, MIA2, MIB2, MICAL2, MICU1, MIEF1, MIER2, MKNK1, MKNK2, MLLT6, MMP23B, MORN2, MROH8, MRPL10, MRPL55, MRPL58, MRPS22, MRPS24, MRPS31, MRPS6, MRRF, MS4A6A, MSI1, MSL1, MSN, MST1R, MT-CO1, MT-CO2, MT-ND1, MT-ND2, MT-ND3, MT-ND6, MT1X, MTA1, MTARC1, MTCH1, MTERF2, MVK, MX1, MYADM, MYBPC1, MYCBP2, MYH3, MYH9, MYLK, MYO18B, MYO7B, MYOCD, MYOT, MYRF, NAA60, NAE1, NANS, NAP1L1, NARS1, NBPF9, NCAM1, NCKAP1L, NCKAP5, NCOR1, NDRG2, NDST2, NDUFA5, NDUFB3, NDUFC1, NEB, NECTIN2, NEDD4L, NEK3, NEMF, NF2, NFE2L1, NFE2L2, NFKB1, NFS1, NHEJ1, NHERF2, NHLRC3, NHSL2, NIN, NISCH, NKAP, NKD2, NKRF, NLRC5, NLRP1, NME1, NME7, NMRK2, NMUR1, NOMO2, NOP53, NOVA1, NPHP4, NPIPA9, NPIPB3, NPIPB7, NPR3, NPW, NPY1R, NQO1, NR2F2, NR4A1, NRDC, NRM, NRSN2, NSMCE4A, NT5C3A, NTM, NTRK2, NUCB2, NUCLEOLIN, NUDC, NUP54, NUP58, NUP98, NUTF2, NWD1, NXPE1, OAS2, OAZ2, OBSCN, ODAD4, ODF2, OGA, OGDH, OGG1, OGT, ONECUT2, OPTN, ORAI1, OSTM1, P2RX2, P2RY8, P4HB, PABPC4, PABPN1, PACSIN3, PAIP2, PAK1, PALLD, PALM2AKAP2, PAM16, PAOX, PARL, PARP10, PARP14, PARP15, PATL2, PBK, PCBP4, PCED1B, PCGF3, PCNX4, PCOLCE2, PCYT1B, PDCD6, PDE1C, PDE2A, PDE3B, PDE4DIP, PDE5A, PDIA2, PDZK1, PEDS1, PERM1, PES1, PEX10, PFKL, PGA3, PGAP2, PGAP3, PGD, PGGHG, PGM1, PGM5, PHACTR2, PHF23, PHLDB1, PI16, PIGA, PIGT, PIGU, PIGV, PILRA, PINK1, PKD2L1, PKDCC, PKN1, PLA2G2D, PLAGL1, PLCB4, PLD3, PLEK, PLEKHA3, PLEKHH1, PLEKHO1, PLIN1, PLIN2, PLK4, PLPP5, PLPPR3, PMP22, PMS1, PMS2, PNMA3, POGLUT3, POLA2, POLI, POLL, POLR1D, POMK, POP4, POU5F1, PPA2, PPHLN1, PPIL2, PPIL4, PPIL6, PPP1R12B, PPP1R1B, PPP2CA, PPP2R1A, PPP2R2B, PPP4R1, PPRC1, PRAMEF2, PRCP, PRKAR1A, PRKCB, PRKCG, PRMT5, PRMT7, PRNP, PROK2, PRPF38B, PRPF8, PRR13, PRR35, PRRX1, PSD4, PSG2, PSMC3IP, PSMC5, PSMD6, PSMG1, PSMG2, PSTK, PTCD2, PTEN, PTGR1, PTP4A1, PTP4A3, PTPN7, PTPRC, PTPRM, PTPRN, PTPRU, PUS7L, PVALB, QARS1, QPCTL, RAB17, RAB28, RAB29, RAB3B, RAB3IP, RAB5C, RAB5IF, RAB8B, RACK1, RALGDS, RANBP1, RAPGEF3, RARA, RASA4, RASGRP1, RASSF2, RASSF4, RASSF7, RBPJ, RBPMS, RCC1, REEP5, RETREG1, RETREG2, RETSAT, RFC4, RFX5, RGPD8, RHOA, RHOBTB2, RHOT2, RIBC1, RIMS1, RIN2, RING1, RIPK1, RIPOR3, RITA1, RMP64, RNASEK, RNF13, RNF145, RNF217, RNF4, RO60, RPL13A, RPL17, RPL18, RPL19, RPL24, RPL27, RPL39, RPL6, RPS2, RPS20, RPS27L, RPS6KA5, RPSA, RRAS2, RRM2, RSL1D1, RSPH1, RSPRY1, RTP5, RUFY2, RUMY3, RUSC1, RWDD1, RYR1, S100B, SAA2, SAMHD1, SAMSN1, SAPCD2, SARAF, SCAF11, SCG5, SCN1B, SCPEP1, SCRT1, SCYL1, SDCBP, SDHB, SEC11A, SEC22A, SEC31A, SEC61G, SELE, SELENOP, SEMA6C, SENP1, SENP6, SERPINF2, SERPING1, SERPINI1, SETDB2, SFI1, SFSWAP, SGK2, SH2D1A, SH2D5, SH3KBP1, SHFL, SHISA7, SHOX2, SIDT2, SIL1, SIN3B, SIRPG, SIRT5, SKA2, SKIC2, SKP2, SLAMF7, SLAMF8, SLBP, SLC16A10, SLC1A7, SLC22A23, SLC25A10, SLC25A17, SLC25A48, SLC27A3, SLC29A2, SLC29A4, SLC35B1, SLC35E3, SLC35G2, SLC38A6, SLC3A2, SLC60A1, SLC67A1, SLC8A3, SLCO2B1, SLITRK6, SMAD1, SMARCA4, SMARCE1, SMIM24, SMYD2, SMYD3, SNRNP200, SNRNP25, SNU13, SNX2, SNX5, SOD2, SOX5, SP110, SPAG5, SPARCL1, SPAST, SPATA20, SPATA4, SPATS2L, SPHK1, SPIDR, SPON2, SPP1, SPTAN1, SPTBN1, SPTBN2, SQOR, SRA1, SRPK2, SRSF11, SRSF2, SRSF7, SSR4, ST3GAL3, ST3GAL6, ST6GAL1, ST6GALNAC6, STAM, STAT3, STIM1, STING1, STK24, STK4, STRADB, STT3A, STX11, STX2, STX4, SUCLG1, SUGP2, SULF1, SULF2, SUMO1, SUN1, SUN2, SUPT4H1, SYNCRIP, SYNE1, SYNE2, SYNPO2, SYTL1, TADA2A, TAF11L12, TALDO1, TAPBP, TARS2, TASOR2, TBC1D13, TBC1D20, TBC1D22A, TBC1D4, TBCA, TBCE, TBX1, TBXAS1, TCAIM, TCIRG1, TCN2, TDRD9, TECR, TERF1, TESC, TEX19, TF, TFG, THBS3, THOC6, THPO, THSD7B, THUMPD3, TLCD3B, TLE4, TLN1, TLR3, TM4SF19, TMBIM1, TMC6, TMCO4, TMED10, TMED3, TMEM106B, TMEM141, TMEM150A, TMEM151A, TMEM151B, TMEM18, TMEM192, TMEM200B, TMEM248, TMEM40, TMEM41B, TMEM59L, TMEM94, TMPRSS3, TNC, TNK2, TNNC2, TNNI3, TNNT1, TNPO1, TNRC6A, TNS3, TNXB, TOM1, TOP2A, TOP2B, TOR1AIP2, TPD52L1, TPD52L2, TPM3, TPO, TPP1, TPSAB1, TPSD1, TRABD2A, TRAF3IP3, TRANK1, TRAP1, TRAPPC10, TRAPPC2, TRAPPC2L, TRAT1, TRIM11, TRIM5, TRIM8, TRIP10, TRIP11, TRMT112, TRMU, TRNT1, TRPT1, TSC2, TSFM, TSN, TSPAN15, TSPAN17, TSPAN32, TTC12, TTC16, TTC21B, TTL, TTLL1, TTLL7, TTYH3, TUBB1, TUBB2A, TUG1, TXNDC15, TYK2, TYMP, TYW1, UBE2A, UBE2D1, UBE2D3, UBE2N, UBTF, UBXN1, UGGT1, UHMK1, UHRF2, UPF1, UROS, USF1, USP10, USP32, USP35, USP39, USP9Y, UTY, VARS1, VARS2, VIRMA, VWA7, WAC, WARS1, WASHC3, WBP1, WBP11, WDR1, WDR33, WDR59, WNK2, WNT16, WSB1, XAF1, YBX3, YIF1B, ZBED2, ZBP1, ZC3H18, ZC3H7A, ZDHHC1, ZDHHC16, ZDHHC5, ZDHHC6, ZEB2, ZFAND2B, ZFAND5, ZFAND6, ZFYVE16, ZMAT1, ZMIZ2, ZMYM2, ZMYND15, ZNF101, ZNF106, ZNF180, ZNF195, ZNF224, ZNF232, ZNF274, ZNF320, ZNF329, ZNF382, ZNF385A, ZNF43, ZNF468, ZNF568, ZNF664, ZNF682, ZNF841, ZNF880, ZZEF1
Column: ACR2-6-690-s003.csv--gene_id

Genes (18): ARL6IP4, CELF1, ETF1, GSPT1, HNRNPA2B1, HNRNPA3, HNRNPC, HNRNPD, MSI1, NOVA1, PCBP4, SCAF11, SRPK2, SRSF11, SRSF2, SRSF7, SUGP2, UPF1
Column: ACR2-6-690-s001.csv--gene_id

Genes (175): ACBD4, ACSS2, ADAM9, ADSL, ALAD, ANP32E, APRT, ARF4, ARPP21, ASAH1, ATP2A1, BCL2L13, BHLHE40, CALCOCO1, CAMK2B, CAMTA2, CAV1, CBY1, CC2D1B, CD9, CDC123, CDC42, CDK7, CFH, CGRRF1, CHRNB1, CKAP5, CLDND1, CLK4, COPS7A, COPS7B, COQ6, COX7C, CRELD2, CRYZL1, CTNND1, CTSF, DAP3, DBR1, DDX17, DGKZ, DTNA, DYNLT1, E2F4, EARS2, ECHDC2, EGF, EIF2B5, EIF4G1, ERBIN, ERCC2, ERMARD, EWSR1, EXOC7, EXOSC10, EXOSC2, FAM114A1, FAM3A, FERMT2, FHL3, FXR1, G6PC3, GBF1, GCAT, GFM2, GTF2H3, HDHD5, HGS, HLA-DQA1, HMBS, HMCN2, HNRNPH1, HOXD8, HTATIP2, HTRA2, IGFN1, ILF3, ILKAP, ITIH4, ITPA, KGD4, LDB3, LRRFIP1, LYPLA2, LYPLAL1, MAN2C1, MARCHF7, MED16, MED28, METTL25B, METTL26, MFF, MICAL2, MLST8, MPV17, MRPS11, MRPS18B, MUS81, MYL6, MYO18A, MYOT, N4BP2L2, NAA20, NCKAP5L, NGDN, NGLY1, NMNAT3, NOC2L, NOTCH3, NPEPL1, NPEPPS, NSMCE2, NUMA1, NUP88, NUP98, PCYT2, PDCD6, PDLIM7, PFKM, PHYHD1, PKM, PNISR, PPM1J, PPT2, PPWD1, PRELID3B, PRP4K, PRUNE1, PTP4A2, QKI, RAB10, RAB6A, RANGAP1, RARS2, RBFOX1, RBM3, RPAP3, RPL8, RPS6KB2, SCAF4, SEC31A, SEMA4D, SIRT5, SLC22A17, SLTM, SORT1, SPG21, SRP72, SRRT, STARD10, STOML1, STRADA, SYNE1, TCF3, TMEM147, TNK2, TNNI1, TNNI2, TOR1AIP1, TRA2A, TYK2, UBA3, UBXN4, ULK3, USF1, VDAC3, WDR13, WSB1, XIRP2, YIPF1, ZBED5, ZC3H14, ZCCHC9, ZNF384, ZNF672
Column: ACR2-6-690-s002.xlsx-supp_table3_all_bio186events-gene_id

Genes (6): ACSF2, BCL2L13, BIRC3, GPSM2, HDGFL2, ZFP91
Column: ACR2-6-690-s004.xlsx-reads_cryptic_exons-Unnamed_7

Paper: PMC11471943
